Paper: PMC5576871
Source: Rummagene, which extracts columns of genes from supplementary tables. Genes are given as human symbols even where the study used another organism, and not in the table's order.

Column: v1.xml-Table_1-Gene_name
Genes (24): ATP2A2, CD34, CDX1, DKK1, GATA4, GSC, HAND1, HPRT1, ISL1, KDR, MESP1, MYH6, MYL4, MYL7, NFATC1, NKX2-5, NODAL, PECAM1, RUNX1, RYR2, TBX5, TBXT, TMEM88, TNNT2
